Source: Rummagene, which extracts columns of genes from supplementary tables. Genes are given as human symbols even where the study used another organism, and not in the table's order.

Genes (5): PDE6B PRPF3 PRPH2 RHO RP1
Column: mv-v18-2398.nxml--Gene
Caption: The mutations and phenotypes are summarized in **Table 3**  Phenotypic characterization of patients with missense mutationPRPF3?RHOPDE6BPRPH2RP1

Paper: PMC3462597
